Paper: PMC7316302
Gene lists read by software from the paper's tables and supplementary files (Rummagene). Names were converted to human gene symbols, whatever the organism studied; row order is not kept.

Column: pone.0235343.s012.xlsx-HCC38-Gene; pone.0235343.s012.xlsx-MDAMB468-Gene; pone.0235343.s012.xlsx-MFM223-Gene; pone.0235343.s012.xlsx-SUM149-Gene; pone.0235343.s012.xlsx-hTERT-HME-Gene
Caption: growth, as indicated by significant drop out from the infected population (Fig 3D and **S7 Table**)  CRISPR dropout screen results.(XLSX)  Click here for additional data file
Genes (476): PAX9, DLX3, PLAAT4, NELFCD, TUBD1, HOXD1, MED1, ARHGAP32, KCNJ18, ZMYND15, ID2, ESRP1, PLPP2, UPP1, APOBR, SLC37A1, TNS3, TOX2, TNFAIP2, GATA2, WNT10A, SYNPO, TP53, GPRIN2, MAPKAPK5, KARS1, MPV17L2, ZDHHC23, HEATR6, TRPS1, CCDC40, GJC3, ADORA2A, C2CD4C, FAM47E, ITGB5, RTKN2, AR, CLTC, HNRNPAB, RPL36, MSX2, ZBTB21, RPL11, GDPD5, PSMB2, CCT3, PDCD4, ANXA11, BCL2, E2F1, EP300, SERINC3, PDGFRB, FAIM2, KRAS, ADPRH, ELAPOR1, EDIL3, ASCL2, MAP3K1, TRAFD1, UBL7, BCDIN3D, NBPF3, BATF, IL34, CHST12, LIMCH1, IQCC, WWTR1, GOLT1A, DOP1B, TMPRSS2, HS6ST1, NSD2, CRYBA2, CLN3, PPP2R5A, RARRES1, TTC39A, PHKG1, NUPR1, ST14, FBLN2, KDM4B, SIX1, GASK1A, UMODL1, NHERF1, RNF144A, VPS37C, MCF2L, CALD1, CAPN9, KDM2A, ATOH8, MRPS17, RAD51B, ZCCHC24, DTX4, EIF3A, NECAB3, PODXL, SERPINB1, KCNQ1, INPP5J, BRD4, COL6A1, GSTM4, RNF139, HDAC11, COPS8, MARCKSL1, GGT1, CDK7, IGFBP5, RSRC1, RPS6KA5, SLC12A7, TDRKH, KDM3A, EED, MB, DDX3X, TPPP, NR4A1, TTC6, MTCL1, SBK1, ADAM12, TWIST1, KDM1A, KDM2B, STRA6, WWC1, KAT2B, EIF3G, ITGA11, TWIST2, BMF, TTC3, SYNGR2, VIPR1, TRIM2, PLEKHA6, ASS1, ADAMTS2, NATD1, KAT5, REPIN1, CNNM3, HDAC4, DUSP8, ATM, ATP9A, TMC5, FOXP4, EPHB3, ATG101, FIBCD1, TMEM116, SULT1A2, KAT2A, OCLN, SUMF2, GFOD1, PDE9A, LY6E, TPRG1, BMP4, CHCHD2, EPS8L1, BORCS5, MAPK1, PATZ1, HOXD3, C2CD4D, KCNC4, ATF3, CFAP44, COQ2, ALDH3B2, TPD52L1, LANCL2, CELSR2, USP22, KAT6A, CLPTM1L, PLEKHF2, EZH1, CREBBP, PDS5A, CBS, GABRP, KSR1, PLXND1, ALX3, MYC, PEX13, SMAD6, QRFP, BRCA2, SULT1A1, PLAC8, WASHC5, ARHGAP8, PSMD1, CX3CL1, CARMIL1, ERMP1, TMC6, EFCAB11, CLIC4, CEBPA, NFKBIZ, JDP2, VOPP1, KDM3B, PPIL1, MTMR12, USP34, CCDC125, TATDN1, TMEM11, GPRC5C, LRRC75B, ARID5B, RAB20, KLHDC7A, PIK3C2B, NUF2, KDM5B, TEX36, RAB11FIP1, NINJ1, SQLE, CABLES1, VTN, RSPH1, ARRB1, AKT1, SYK, MTOR, ALDH4A1, CCT8, SPDEF, KDM1B, GGT6, AHCYL1, CTCF, EGFR, ABTB2, GOLPH3, GALNT12, BPGM, CGN, MIF4GD, DDAH1, CBR1, ZIC1, LCTL, EEF2, BRCA1, COL6A2, KDM4A, TMEM65, AKAP10, SLC12A8, SMAGP, GRTP1, BRD2, SAYSD1, WDHD1, SYT17, NUAK1, HDAC3, H3-3B, SEC61G, PACSIN1, RHPN2, FOXI1, TENT5A, GPR19, COQ9, PKIG, EIF3B, ZNRF1, BAHD1, ZIC4, ZNF148, DNMT3L, PGAM5, KDM4C, GAL3ST2, KDM5A, HDAC1, BRD3, SRCIN1, ERFE, RPL23, MCL1, FAF1, ABL1, CBX2, PIM1, BOC, GADD45G, CCDC124, ZEB1, PRSS35, MTSS2, CHKA, SERPINB9, CDK9, EZH2, TPM1, PPFIBP2, HOXD11, RMND5B, PPP4R3A, SMARCD2, BACE2, MAPKAPK2, SPTSSB, LPCAT1, FOXJ1, SLC35D4, ADGRA2, ZBTB8A, CHST8, SNAI1, ELF3, LLGL2, KIF12, TRIB1, PPM1L, RUNX3, PRODH, PIK3CA, SRC, PBX1, EN1, PLEKHH1, VMP1, DNMT1, PRR14L, BTG2, FAM217B, SLC2A10, LINGO1, CTNNB1, COL15A1, STXBP2, CXCL16, RASSF5, KDM6B, IL27, JAK3, KDM4D, SLC25A21, UNC13A, SOX11, NAXD, PPIF, PTPN4, CBX8, CP, NRAS, DHRS3, AP1B1, CRISPLD2, ARHGAP31, SNAI2, APC, AZGP1, MAD1L1, PLEKHA7, COL6A3, GLYATL1, FBXO28, TC2N, TP53I11, NDUFB9, PRR5, WEE1, RDH13, RASD2, SALL4, KCNK5, FAS, PSPH, LDHD, SOX13, DOT1L, HOXD4, RAP1GAP, NSMCE2, KMT2A, FAM117A, HDAC2, USP39, PROC, SYCP2, ZHX2, CDK1, SIM2, XBP1, RB1, KCNJ12, EIF3D, BCL2L13, EPHB2, HEG1, TGFB2, PXMP2, CASKIN2, SIRT5, ZNF713, KDM6A, USP32, BID, N4BP3, GRHL1, FOXS1, PGLS, CCN1, FAM174B, FOXA1, TYW2, GOLGA5, CYB561, BAMBI, CALM1, INSL3, CCT7, EPCAM, PTPRJ, DCAF5, AIF1L, FUT8, EFHD1, UNK, RPS6KB1, MAFB, DEGS1, PLAAT2, GALNT6, PPP1R3D, BCOR, CA4, SYT15, MAP2K3, SUZ12, SIDT1, DUSP15, THEM5, MAST3, TBC1D16, RPL10A, RABEP1, VIM, EEFSEC, SHROOM3, CAMSAP3, CCND1, SMIM3, CNNM4, CHD1, RBM38, KIAA0513, SPICE1, INHBB, MAP3K8, PLK1, SGF29

Column: pone.0235343.s010.xlsx-Sheet1-Table_S5_Groups_specific_putative_superenhancer_associated_genes
Caption: this approach, we created a set of putative SE-regulated genes unique to each cluster (**S5 Table**)  Groups specific putative superenhancer associated genes.(XLSX)  Click here for additional data file
Genes (333): SLC6A3, XBP1, KLHL36, TTC6, TMEM45B, MLPH, FEM1A, SYT13, ADHFE1, F7, KCNK13, MAFK, RNF223, CAPN9, TCEA3, SH3YL1, USP6NL, DPH1, FBXO43, RYBP, SPDEF, EPCAM, ZNF503, NHSL3, MLANA, NHERF1, CSDC2, SIPA1L3, PPP1R13B, ANKS4B, SETD9, LPCAT1, UNC13D, GOLGA8K, TOB1, ABHD11, PLCB4, GSE1, ESRP1, NIM1K, MNX1, GATA3, PHF20, GALNT6, RBM20, KLHL40, TEKT5, LRFN1, ANXA9, PLEKHF2, TTC32, VWCE, TET3, SLC38A11, CEBPA, ADCY4, SPRED2, ZNF774, CASP14, TUSC2, PTPRS, BRF1, TEX19, DMRTC2, TTC23L, LGALS8, TPO, APRT, RMI2, PPP1R3D, FAM174B, INHBB, CEACAM3, SLC16A6, FMOD, TSLIG3C, LRRC27, NT5C1B, TMEM183A, HYCC2, BMI1, MED29, ENHO, BBS2, KCNQ1, CPEB4, SS18L1, ST14, TRAPPC6A, CHST8, PLAAT1, TP73, ASCC2, BTG2, MAP3K1, ELF2, MPV17L, SOX13, RAB6B, CYBC1, KIF12, OSM, B3GNT3, ECT2, CBFA2T3, CLPSL2, ARRDC5, RANBP3L, PARN, ELAPOR1, GRB7, EPX, NDUFAF6, SUOX, GRAMD1C, NPDC1, SLC52A1, P2RY6, PGM2L1, RHPN1, CIROZ, SLC39A4, PPP1R37, RAB20, ATP6V0E2, CHD4, SLC8A2, ATP6V1E2, STARD10, SLC25A29, SAMD10, RHOV, ZFAND2B, P2RY2, SYNGR2, TYRP1, NAPA, PCIF1, SAPCD2, COMMD3-BMI1, H2BC15, PDE4D, MYO5C, SFMBT2, PGA5, MAN2A2, HDHD3, DYNLRB2, NPR3, MRTFB, SLC30A8, CXXC5, GRHL1, ALDH3B2, EFHD1, ARHGAP11A, SLC5A4, TRPS1, ERMP1, ATP2C2, RFPL3, CISH, FGF12, FAM117A, DUSP4, SLC34A2, MOAP1, FRMD7, DYNC2LI1, TTC39A, TMCO2, DNASE1, FCN2, CD46, IFI30, NR2F6, MUC20, MAPK13, FTCD, ARHGAP8, LRRC26, FOXA1, UQCC2, RBM47, CCNO, DLX3, LMBRD2, ZP2, CDH1, TMEM150A, RHOH, TBX10, GPC4, ESRP2, NAA60, HID1, BTNL9, SMAP2, TC2N, DNAI1, CASK, PAX7, ZNF384, ZNF436, IL17REL, CBX2, OR2B2, PADI2, CLDN8, EPN3, EPB41L1, KLHDC7A, TEX22, SLC38A8, E2F1, TMEM184A, BCO1, IQANK1, SLC13A2, ZNF473, CD300LB, DEFB121, NECAB3, PROM2, TRIM62, SPACA4, BRI3BP, LIMCH1, ALPP, RIPK3, WDR93, FNDC7, GADD45G, SPINT1, CLDN3, SEMA4D, DOP1B, RASL10A, ELMOD2, PRR5-ARHGAP8, ATXN2, CDT1, PBX1, CLDN16, SPINK8, MYH14, CASZ1, HLCS, TMEM167B, CHGA, DEGS2, OVCA2, EEFSEC, CARD14, TMC6, CCDC40, SLC19A1, RBBP8NL, FREY1, CCDC6, OR2V1, DUSP5, FBXW12, TEDDM1, LLGL2, AMIGO1, ERBB3, CEACAM16, TREM1, ACKR2, SULT2B1, ANKRD46, PDXDC1, TAS2R40, SFTPD, FGF3, PGAP3, CEBPG, SIDT1, NCALD, CYP8B1, PLEKHA6, SLCO2A1, DENND6B, KNDC1, SLC9D1, CCDC149, GRHL2, TMEM254, SLX4IP, CATSPERG, RPH3AL, SLC25A21, POLDIP2, MTA3, ASAP3, SPRING1, RHOB, TRAPPC2L, CPAMD8, GABBR2, BCOR, CHRNG, FBP1, DLG5, TACC2, CAMK2G, SLC11A2, ARMS2, ASCL2, TCIRG1, PSMA5, APOB, ZNF296, EPHX3, ARHGAP27, WFDC3, BNIPL, DEXI, EPPK1, PADI3, ATOSA, CAMSAP3, FEM1B, DOCK3, MTMR12, PTPN4, TRPV6, PACSIN1, RNF43, CFAP276, MSI2, TNIK

Column: pone.0235343.s010.xlsx-Sheet1-Unnamed_1
Genes (246): TUBB1, SPIRE2, DLG5, VPS72, ZNF740, GPD1, FAM3D, DEGS2, CLDN3, PPP1R12B, DSP, ARHGAP30, AIF1L, TSPAN1, ABRACL, RAB17, BCL6, C12orf76, VTCN1, RMND5B, FA2H, SYNGR1, TIRAP, CEACAM3, TMPRSS13, SCNN1A, NME5, ELF3, PPM1L, H3-3A, GKAP1, WWC1, ALDH3B2, RTP5, CORT, PAK6, PRSS22, CTRB2, MUC5B, CACNG1, AGRP, FIG4, HECA, ZNF750, FAM180B, ITPK1, SPINT2, SOS2, SLC10A5, PRKACG, CBX7, MARK2, VMO1, TTC9, PCDH1, RALGPS1, USP21, TNR, LRFN1, KRT23, RORC, PHLPP2, ZNF710, IQANK1, KCTD6, NBPF3, ARHGEF11, ST6GAL1, CLDN4, CGN, ZFP64, PKP4, RHOD, FNBP1L, TEAD3, GSE1, AK9, FAM117A, MAL2, GALR3, LRRC46, TMT1A, CATSPERG, TLR9, MORN3, OSM, FAIM2, MTUS1, CNNM4, CDH1, PLAAT2, KRT40, CCER2, NEMF, MAGI1, CD5, KIAA0232, SEMA3G, GPR27, MMP15, PHF20, ZNF678, PWWP2B, FOXRED1, DCAF5, CACNG4, GARNL3, PRICKLE4, FOXO6, KRT83, KRTAP5-2, EBLN2, SPINT1, CIMIP5, PPIL6, CNNM3, CYP2D6, TIPE2, RACGAP1, TBX10, ZNF774, ASS1, REPIN1, SYT7, NRIP2, CEACAM6, SIPA1L3, MRFAP1L1, MTRES1, HAPLN2, E2F1, IQGAP3, MB, ADCY6, ST14, CSAD, SRCIN1, NEURL1B, DAPL1, EPB41L1, ATP9A, PTPN4, WDPCP, ESRP1, CBFA2T2, EPHB3, RREB1, UGT1A3, ATP6V0E2, DCAF8, KDM3B, LY6G6D, CCDC88C, PDGFB, STAU1, SLC10A1, BATF, PARD6A, CRACR2B, RBM44, N4BP3, INHBB, GRHL2, RASD2, RASEF, LLGL2, RAP1GAP, TULP1, NEBL, ESRRB, OCLN, TMEM125, EEIG1, MYO5B, ESRP2, SNTN, RNF114, TRIM45, AP1B1, MARVELD3, TLCD2, TBC1D10C, IGSF9, C1orf210, PRSS27, TPD52, PLEKHF2, ARHGAP32, EPPK1, PIP5K1B, ASB16, TC2N, CD24, PAK4, FAM222A, OVOL1, ZNG1B, TUBAL3, DLX3, PSD4, C6orf132, RHOV, UGT1A1, FBXO43, CHRM1, EDN2, PIK3C2B, BBS1, P2RX4, SLC37A1, TRIL, PLEKHG6, SMN1, GGT6, KIAA0040, MBTD1, RAB40B, SMIM35, PRR15L, SEMA4D, C11orf52, DBNDD1, SLC25A47, CALML5, BMF, TSPAN9, PLEKHA6, NR4A1, CASZ1, PEX13, MED29, FNBP4, MYO15B, RPS6KL1, RBM14, CRABP2, DVL3, RASL10A, PPOX, DOP1B, FOXI1, VPS37C, CIPC, ATP1A4, C2CD4D, ABCD3

Column: pone.0235343.s010.xlsx-Sheet1-Unnamed_2
Genes (193): RASD2, DACT2, KCNC4, VMO1, STIL, RAD50, SMIM5, B3GNT3, HMCES, CYP17A1, TCF20, SYT17, GGT6, DONSON, RNF19A, ELF5, MTRR, NEIL1, C2CD4D, ITGB7, NUP98, SH3PXD2B, DDI2, WWC1, ARID4B, EFNA5, ANKRD33B, FAM209A, RHEX, PPP2R5A, YPEL2, CREBRF, PBX1, ANKRD46, ARRDC2, PACSIN2, VWA5B2, CHTF8, VRK3, TF, CGN, CACNB1, LIMS3, MB, DEPDC7, CROCC, CDH3, KLHDC7B, ZMYND15, IMPG2, PRR19, CD24, KAT6A, ESYT3, SLTM, FEV, SUCLG2, CX3CR1, EPB41L1, TENT4B, BUB1, TBCE, TRIM29, MYRIP, FOXRED1, ZFP36L1, LDHAL6B, MELK, SLC13A3, WTAP, MAG, PDE8B, EIF3G, SYCP2L, PAFAH1B3, ERLN, HSD17B12, ACCS, SFRP2, SHANK3, AGBL2, SMCO2, FHDC1, S100A8, DCHS2, ZNF107, INSM1, CLIP4, FER, ELN, MAGI1, ARHGAP29, KCNK1, TSPAN9, VTCN1, IRAG2, KRT33A, S100A9, ACSL1, CYP24A1, CSTF3, PADI1, HDHD3, RBM15, EYA2, RBBP8NL, AQP9, MCCC1, PPAN, EPHB3, KRTAP29-1, ATP11B, PDZK1IP1, FHIP1A, ALDH1A2, RHPN2, TMC5, HMGN1, SVIL, FAM209B, NUF2, WDR93, IPO7, ARPIN, B4GALT5, USF2, GABRP, IL20, SLC25A18, WDR88, HK2, MYH14, FOXI1, DENND2B, AVPR1B, ZNF618, PABPC1, MIS18A, CATSPER3, APIP, SLC25A51, PRKD2, CEP63, ZC3H8, RBP1, WFDC10B, POLDIP3, MTCH2, ABCD3, CLMN, GRHL1, GOLGA6C, C1orf116, ZBED3, RRM2, ZC3H4, RARRES1, ANGEL2, TMPRSS3, RRM1, CLDN4, BRD7, APOBEC3H, AS3MT, SEC63, DDX46, ZNF736, TACR1, HUNK, GUCD1, LY6D, KIAA1217, LRRK1, CXCL16, KRT23, PRH2, RCC2, TTLL4, SLC35F3, ST3GAL4, RUFY4, KRT20, RALGAPA2, UBE2C, TRIM45, ZNF740, BCAS1, POU2F3, H1-8, KAZN, LRP6, CNBP, DICER1

Column: pone.0235343.s010.xlsx-Sheet1-Unnamed_3
Genes (90): UBA2, CTSD, ACTN1, ANKK1, SOX21, PRMT5, MYO5A, HIPK2, FEZ1, IRX4, FOXA2, PDGFA, SIRPB2, NT5DC4, IL20RB, AJUBA, SDC1, FAM20C, KLF7, BNC1, NAPB, TANGO6, YOD1, ADAMTSL5, FLRT2, MAPKBP1, NOTCH1, CPA2, PKP1, USP17L10, PLXNA1, LAD1, TERT, GABRD, TMOD3, SLC20A1, COL17A1, SLC37A2, CLDN25, TGM6, SYT8, SMIM19, HOXA4, SLC30A5, ARMC8, CCNB1, PLCH2, PLEK2, GALNT1, WRAP73, FZD8, WTIP, MKI67, SGTB, TBXAS1, C1orf116, VDAC3, IFNA8, DSC3, POTEE, SLC39A9, ADAM23, CAMSAP2, NKX2-6, TM4SF19, IGF2BP2, PPP1R14C, DFFB, TM6SF1, SH3TC1, FHOD3, ATP8B3, ARHGEF16, HOXA7, METTL8, IL1A, PLEKHG1, EQTN, CHTF8, CYBRD1, RHOH, DOCK1, POTEI, EHD4, TRAPPC8, SMPD3, STON2, RHOB, CPA4, TAF9

Column: pone.0235343.s010.xlsx-Sheet1-Unnamed_4
Genes (375): DDX21, HYDIN, FOSL1, SUPT3H, COL4A1, COL1A1, HIF1A, RAMP1, RASA3, ARL16, RHOQ, TMEM242, CHST12, ADAM9, PTGES, ACTG1, AMMECR1L, RPL23, PPARG, FN1, FAM171A1, EBF1, RCC1, ZBED8L, OR10J5, CAP2, DSN1, TOMM5, HTRA3, EPHX3, JUN, ZNF501, SMURF2, MCFD2, CREB3L1, AVPR1A, COL18A1, NCOA4, CD58, FNDC4, CMBL, RPL37A, CYP11A1, INA, TPM4, APMAP, EME1, RFTN1, ZKSCAN7, MRPL33, NOS1, AMPD2, COL27A1, SNAPC1, MRPL12, EMC3, MSRB1, ABCB10, TMEM204, QTGAL, SEC14L1, SOCS3, DOCK10, SLC25A32, IFI44, HM13, OGFOD3, DYDC2, POFUT1, CD274, LGALS1, TNIP1, PMP22, SMIM3, IL6, DRAP1, AZIN2, WDR86, HPCAL1, SELPLG, CD1D, NDUFAF2, NPTX1, PES1, WWTR1, TRIO, PTGFR, LHFPL2, NTMT1, ZSWIM6, CTSC, ZEB2, ATP13A3, HERPUD1, ERCC3, LIMS2, MEIS2, POLD4, SAMM50, NNT, SHISA4, IRAK2, APOBEC3G, MEAK7, COTL1, ARHGAP23, OR10H4, FAM20C, CHST3, MDGA1, NEU3, LRFN4, ATP11C, CD1C, TMEM43, NUAK2, ENG, MRPS22, CDIN1, CCM2, MYO10, PLOD3, WNT5A, B3GALNT2, GRIP2, DOCK1, RASSF8, GNG10, C5orf34, COPS8, VAMP3, TGM2, MAP2K1, CD74, PTPRG, ITGA3, LUZP1, CAMLG, COL5A1, PCDHGC4, SPON2, AP3M2, TRIM16, SH3TC1, MAP1B, ST3GAL2, NACAD, SPATA12, SEC14L6, OLFML2A, TGFBI, GFPT2, MCU, ARAP3, TNPO1, RBM24, PRSS48, ASAP1, NKX2-5, CEP41, ABCG4, C1orf185, BDNF, MTCL1, UBLCP1, CDK20, NID1, CD1A, HMGXB3, MAD1L1, DBX1, HYCC1, ASB1, ZFAND2A, XXYLT1, ENTPD6, RHBDD1, FGFRL1, POLR1F, ATP6V0E1, CORO1C, ADORA2B, CPA4, DUSP10, TGFB2, PFKP, SERPINE1, TMEM255B, ACTR1A, TMEM67, TRERF1, TMEM44, ARSI, PDCD1LG2, TRIM8, NPAS2, RASSF4, COL6A2, SRGN, LGALS3BP, SLC2A2, LCTL, PLAU, BCAT1, SLC41A1, ATP1A2, TIMM17A, HS1BP3, CYTH4, LRRC59, KCNE3, PCBP3, TIMP4, MICOS13, EIF5A2, RPTOR, CNTNAP1, SPANXB1, MXRA7, DGKG, SLC31A2, FBN1, ANXA5, SPOCK1, ATP6V1C1, REC114, SOCS5, HTATIP2, TTPAL, ZEB1, FOSL2, SYDE1, DELE1, DNAJC25, FZD2, TACC1, COL6A1, PRICKLE2, NGF, DNAJC25-GNG10, PPIF, NRP1, SYN2, BTD, DBNL, FBLN2, PDGFA, ODC1, DCLK2, MICAL2, CBLN1, C1QTNF1, BBS7, CTSL, MYL9, ALDH1B1, ARAP1, GPC1, SPARC, PRKAG2, CALR, PLIN3, SNAPC5, EGFR, INSL4, MYL2, BCKDK, TM4SF1, SMOX, RELT, WDR35, TMEM126A, RPL7L1, SQSTM1, KLF6, GNS, FOXS1, LASP1, ARSB, GALNT2, YIPF5, USP40, UTS2, STK17A, SUMF2, ANK1, TRPV2, TM2D2, TIMP2, TTI1, EIF4H, TXNDC15, NR3C1, IGF2BP2, COPB2, ZNF655, KCNQ5, SCLY, APOBEC3C, HLX, COL6A3, RNF8, SMAD3, PDP1, RPL4, CCDC88A, ADAM19, TMEM247, SARDH, SERINC3, NMT2, OR7C1, SPHK1, ETS1, FGF1, NAV1, MTFP1, COL4A2, GYPC, DGKD, DKK3, EIF5AL1, NCS1, CSF1, TNC, HRH1, EFTUD2, HSP90AB1, NECAP2, AKAP8, POFUT2, CANX, FSTL1, LOXL2, GALNT15, PHC2, DNAJB4, VIM, GNPDA1, CLIP4, ADAMTSL2, MB21D2, OSBPL9, RPL11, FITM2, PTPN1, MAP1LC3B2, TCN2, KIAA0930, STOML1, ANPEP, STAT5B, STX1A, NUB1, SYNJ2, COL12A1, ADAMTS2, EPHA2, CUTA, MILR1, MAP4K4, NEK6, SFTPA1, ABCF2, EFEMP1, ANKRD33B, AXL, SH2B3, ZNF366, CTF1, MCAM, ZNF516, TGFB1, MT1A, PRNP

Column: pone.0235343.s013.xlsx-Sheet1-Table_S8_CRISPR_gene_library
Caption: in tumor cell proliferation we designed a custom gRNA library targeting this gene set (**S8 Table**)  CRISPR gRNA library sequences.(XLSX)  Click here for additional data file
Genes (478): FBLN2, FAF1, CCND1, PLAAT2, KAT2A, RMND5B, TPPP, KDM5A, ADAMTS2, SLC35D4, WASHC5, FOXP4, SEC61G, PPP2R5A, CEBPA, CGN, VTN, NR4A1, GABRP, AKT1, ERFE, ELF3, ZIC1, PACSIN1, TEX36, CLN3, TMEM116, COQ9, RAB11FIP1, KDM2A, MYC, INHBB, DOT1L, RAB20, CLIC4, TNS3, PLEKHA6, PLK1, CALM1, FOXA1, LPCAT1, MAPKAPK5, CDK1, DEGS1, UBL7, CNNM4, WNT10A, TATDN1, GOLPH3, KDM2B, KCNC4, SERPINB1, KDM1A, GGT6, ADAM12, USP39, PROC, AP1B1, CHST12, KAT2B, AHCYL1, HDAC11, PLEKHH1, PLEKHA7, PSPH, FOXJ1, FOXI1, SUMF2, TWIST1, ZNF148, GJC3, TUBD1, ARID5B, ZNRF1, COQ2, RSPH1, HDAC2, USP32, CA4, BPGM, MAP2K3, KLHDC7A, HEATR6, AIF1L, BID, VOPP1, DDX3X, LANCL2, JDP2, PPFIBP2, GDPD5, EIF3D, EDIL3, MAP3K1, KDM3A, CARMIL1, WDHD1, KCNK5, CCN1, C2CD4C, NATD1, KDM6A, DUSP15, COPS8, MTSS2, EPHB2, SPICE1, FAM217B, WWC1, RTKN2, PLPP2, ADORA2A, SYT15, NUPR1, SMIM3, PLXND1, CBX2, ZHX2, BAHD1, NINJ1, SOX13, SLC12A8, FAM47E, LY6E, COL6A1, CP, UNK, RUNX3, EFCAB11, KSR1, MAST3, WWTR1, EIF3B, KDM4D, BMP4, EGFR, SULT1A2, AR, PIK3C2B, SYNPO, KAT5, CX3CL1, PODXL, MTCL1, SALL4, NBPF3, WEE1, PSMB2, ARHGAP32, ZNF713, CDK9, SIDT1, TRPS1, DDAH1, ZIC4, CLTC, TYW2, UMODL1, CRISPLD2, TRAFD1, SMARCD2, GOLGA5, RARRES1, SIRT5, C2CD4D, GGT1, PHKG1, TNFAIP2, RDH13, KARS1, CCT8, ADPRH, HDAC3, CHD1, SERPINB9, IGFBP5, KIAA0513, REPIN1, ATM, TMC5, ZBTB21, ADGRA2, HOXD11, GOLT1A, RASD2, STXBP2, TENT5A, FAM117A, HDAC1, DNMT3L, ARHGAP8, CHCHD2, MCL1, TMPRSS2, TRIM2, PSMD1, GAL3ST2, BRD2, VIM, SOX11, PXMP2, IQCC, MB, EPS8L1, PDCD4, CAPN9, CCT7, COL15A1, MSX2, TOX2, PRODH, SYK, CXCL16, PATZ1, KDM1B, UNC13A, RASSF5, KDM3B, EPHB3, SQLE, CBX8, RPL23, LINGO1, BORCS5, CCDC40, FUT8, ANXA11, KAT6A, PLAAT4, SAYSD1, KDM4A, TPM1, KDM5B, MPV17L2, ITGB5, BCL2L13, HS6ST1, MAPKAPK2, RNF139, EFHD1, CBS, ABL1, TDRKH, ATOH8, APC, BRD3, PLEKHF2, INSL3, SGF29, RAD51B, RPL36, COL6A2, TTC6, INPP5J, APOBR, EZH1, SHROOM3, DOP1B, KDM6B, NAXD, TTC3, LRRC75B, KRAS, KIF12, TPRG1, PPM1L, QRFP, OCLN, KCNQ1, AZGP1, FIBCD1, SIX1, CLPTM1L, GATA2, IL34, GSTM4, PKIG, RBM38, PRR5, CHKA, BACE2, MAD1L1, PTPRJ, PLAC8, KDM4C, GLYATL1, EED, TRIB1, SLC12A7, RHPN2, RPL10A, ARRB1, TMEM11, BAMBI, EZH2, ITGA11, CHST8, RNF144A, HDAC4, ATG101, KCNJ18, MTOR, EIF3G, EPCAM, SLC2A10, RABEP1, DUSP8, BCL2, BMF, PIM1, NUF2, AKAP10, NECAB3, MRPS17, H3-3B, SNAI1, MAP3K8, NDUFB9, DTX4, MARCKSL1, TPD52L1, UPP1, FBXO28, TGFB2, BRCA2, PIK3CA, GALNT6, HEG1, LLGL2, ALDH4A1, PEX13, TBC1D16, PPP4R3A, SBK1, PGAM5, BCDIN3D, CASKIN2, TP53, ALDH3B2, MAFB, FAM174B, KCNJ12, DCAF5, ZMYND15, CALD1, ZCCHC24, CELSR2, TMC6, HOXD1, TC2N, NUAK1, PDS5A, PRSS35, GALNT12, CREBBP, ERMP1, EEF2, PTPN4, N4BP3, SMAD6, FAS, SERINC3, RB1, CAMSAP3, EIF3A, GUCD1, ID2, COL6A3, CTNNB1, ELAPOR1, BTG2, GFOD1, NHERF1, NFKBIZ, BOC, GADD45G, TP53I11, LCTL, ESRP1, SRC, CFAP44, ASCL2, ATP9A, CYB561, NSD2, PGLS, HOXD3, RPL11, SULT1A1, LDHD, ST14, KMT2A, RPS6KA5, SPDEF, ASS1, HMCES, PAX9, USP22, SLC37A1, CTCF, CCDC124, HOXD4, MCF2L, RPS6KB1, SPTSSB, EEFSEC, CNNM3, SMAGP, RAP1GAP, GRHL1, VMP1, PDGFRB, GPR19, PPIF, THEM5, SIM2, JAK3, XBP1, VPS37C, VIPR1, NELFCD, DLX3, CRYBA2, NRAS, CABLES1, BATF, BRD4, CDK7, GPRIN2, KDM4B, HNRNPAB, BCOR, DNMT1, SYT17, GPRC5C, RSRC1, USP34, EN1, STRA6, E2F1, SYNGR2, IL27, EP300, CCDC125, ATF3, BRCA1, SUZ12, MED1, ALX3, PBX1, TWIST2, PPP1R3D, GRTP1, ABTB2, LIMCH1, FOXS1, TTC39A, PDE9A, ZBTB8A, SRCIN1, ZEB1, CCT3, GASK1A, MTMR12, TMEM65, CBR1, NSMCE2, MIF4GD, PPIL1, ZDHHC23, DHRS3, PRR14L, ARHGAP31, SYCP2, SLC25A21, SNAI2, FAIM2, MAPK1

Column: pone.0235343.s011.xlsx-Sheet1-Table_S6_Putative_tumor-specific_SE_driven_genes_for_CRISPR_screen
Caption: a large number of genes whose role in TNBC has not yet been established (**S6 Table**)  Putative tumor-specific SE driven genes for CRISPR screen.(XLSX)  Click here for additional data file
Genes (388): PRODH, IQCC, FUT8, TPRG1, FOXA1, CHCHD2, ZMYND15, MIF4GD, TUBD1, ZNF148, EPS8L1, PTPN4, RSPH1, MTCL1, TENT5A, EN1, ABTB2, COL6A3, SYNPO, CLTC, HS6ST1, RAB20, SYT15, EGFR, UBL7, ALDH3B2, DDX3X, ARRB1, TEX36, PPIL1, RHPN2, AHCYL1, GFOD1, IGFBP5, NECAB3, THEM5, PBX1, PRR5, BPGM, SOX11, RPS6KB1, ZIC4, CCDC124, SIX1, SYNGR2, RNF139, PLAAT4, EPCAM, SERPINB9, SLC12A7, OCLN, KCNJ18, GPR19, KIF12, SYT17, GATA2, TMC5, PLXND1, SIRT5, CFAP44, ARHGAP8, FAM174B, GALNT6, PPP1R3D, FAIM2, CA4, KCNC4, ATG101, IL34, EFHD1, RAD51B, ZHX2, GADD45G, SGF29, FOXP4, RAP1GAP, LINGO1, DLX3, EDIL3, TMC6, CCDC125, MAST3, BAHD1, MPV17L2, MTSS2, N4BP3, GRTP1, BID, WWC1, COL15A1, BACE2, ITGA11, TTC6, RABEP1, CXCL16, AZGP1, NUPR1, CP, FIBCD1, FAM47E, ITGB5, PEX13, TMEM11, LDHD, NUAK1, AIF1L, MCF2L, SULT1A2, CNNM4, PTPRJ, BAMBI, ADGRA2, FOXI1, HOXD4, DUSP8, STXBP2, QRFP, RTKN2, KCNJ12, ZIC1, ELAPOR1, NSMCE2, CARMIL1, BOC, CELSR2, KLHDC7A, UNC13A, LLGL2, SAYSD1, PROC, PGLS, SLC35D4, HNRNPAB, CAPN9, PPP4R3A, COPS8, EEFSEC, WDHD1, ADORA2A, VPS37C, GPRC5C, NFKBIZ, CGN, DHRS3, JAK3, PRSS35, GABRP, SUMF2, SALL4, FOXS1, SLC25A21, TC2N, DUSP15, CRYBA2, TPPP, TYW2, CCN1, DCAF5, NAXD, PDGFRB, UPP1, PATZ1, TOX2, FOXJ1, CBX8, CNNM3, DDAH1, ZNF713, RAB11FIP1, ATOH8, PXMP2, ARID5B, CLIC4, FAM117A, BCDIN3D, CALM1, ARHGAP31, SHROOM3, C2CD4C, SBK1, GASK1A, PPFIBP2, ADAMTS2, GDPD5, ASCL2, VOPP1, BMP4, SERPINB1, GJC3, REPIN1, SOX13, E2F1, RPS6KA5, SQLE, LANCL2, IL27, PDS5A, GOLPH3, TRAFD1, HEATR6, TRIB1, C2CD4D, ALDH4A1, XBP1, USP32, ARHGAP32, ADPRH, SERINC3, ERMP1, PLEKHF2, COQ9, LPCAT1, CHST8, VTN, PACSIN1, CEBPA, SMARCD2, KSR1, CHST12, NHERF1, GPRIN2, CASKIN2, PGAM5, JDP2, PKIG, GGT6, PRR14L, PLEKHH1, ZCCHC24, MAD1L1, TMEM65, MRPS17, VIPR1, TNS3, TP53I11, PPP2R5A, CALD1, RASD2, UNK, BATF, H3-3B, RARRES1, HEG1, CRISPLD2, MAPKAPK5, SMAGP, TNFAIP2, PIM1, FAM217B, KCNK5, ASS1, TDRKH, MAP2K3, RASSF5, SLC2A10, ADAM12, PAX9, HOXD3, CAMSAP3, PODXL, PSPH, SPTSSB, GOLGA5, MB, INSL3, TPM1, TBC1D16, NATD1, WASHC5, APOBR, UMODL1, SYK, USP34, WNT10A, EPHB3, SULT1A1, AKAP10, CHKA, TTC39A, RBM38, SYCP2, ZBTB8A, HDAC11, GSTM4, CLN3, NDUFB9, ST14, PLAC8, USP22, GAL3ST2, SIDT1, ERFE, LCTL, RDH13, GLYATL1, TMPRSS2, ID2, SRCIN1, PPM1L, TTC3, COL6A2, COQ2, PHKG1, STRA6, CABLES1, SEC61G, PDE9A, KIAA0513, GGT1, MTMR12, INPP5J, MAP3K1, SLC12A8, ALX3, BCL2L13, PLEKHA7, EPHB2, TATDN1, MARCKSL1, SPICE1, ANXA11, ZBTB21, ZDHHC23, VMP1, GOLT1A, FBXO28, BTG2, PLPP2, SIM2, CYB561, ZNRF1, CCND1, ATF3, PIK3C2B, CBR1, COL6A1, PLEKHA6, NBPF3, AP1B1, RNF144A, GRHL1, RUNX3, HOXD11, TPD52L1, INHBB, RMND5B, CBS, PDCD4, NELFCD, HOXD1, BCOR, TMEM116, PLAAT2, BORCS5, LIMCH1, DNMT3L, ATP9A, DEGS1, ELF3, SLC37A1, LRRC75B, DOP1B, FAF1, CLPTM1L, MAP3K8, LY6E, KCNQ1, NR4A1, CX3CL1, DTX4, PPIF, EFCAB11, TGFB2, SPDEF, NINJ1, TRIM2, CCDC40, TRPS1, MSX2, GALNT12, MAPKAPK2, SMAD6, RSRC1, FBLN2, BMF, MAFB, ESRP1, CBX2
